Paper: PMC10814577
Gene lists read by software from the paper's tables and supplementary files (Rummagene). Names were converted to human gene symbols, whatever the organism studied; row order is not kept.

Column: cells-13-00152.nxml-Table_1-Gene
Genes (8): MFN1 AKT1 BAX GAPDH SIRT1 MFN2 BCL2 G6PD
